Paper: PMC7716652
Gene lists read by software from the paper's tables and supplementary files (Rummagene). Names were converted to human gene symbols, whatever the organism studied; row order is not kept.

Column: etm-21-01-09500.nxml--Gene
Caption: sec and 60˚C for 30 sec. The primers used for qPCR are presented in **Table I**  Primers used for quantitative PCRIL-1βIL-6NOS2IL-10ARG1SOCS1CASP3Ym1miR-155GAPDHU6
Genes (7): NOS2 IL6 CASP3 ARG1 IL10 SOCS1 GAPDH
